Gene lists read by software from the paper's tables and supplementary files (Rummagene). Names were converted to human gene symbols, whatever the organism studied; row order is not kept.

Genes (7): CCL2 CCR2 CCR5 CSF1 CSF1R CXCR2 CXCR4
Column: v1.xml-Table_1-Target

Paper: PMC13631006
